Paper: PMC13579622
Source: Rummagene, which extracts columns of genes from supplementary tables. Genes are given as human symbols even where the study used another organism, and not in the table's order.

Column: v1.xml-TABLE_3-Target
Genes (9): SIRT3, HDAC9, LDHA, AARS1, HCAR1, XRCC1, MRE11, EP300, BSG
